Paper: PMC7011442
Source: Rummagene, which extracts columns of genes from supplementary tables. Genes are given as human symbols even where the study used another organism, and not in the table's order.

Column: ss6901a1.nxml--State
Genes (6): KY, ID1, COX5A, FLT3LG, MMP12, CASP4
